Paper: PMC11679568
Gene lists read by software from the paper's tables and supplementary files (Rummagene). Names were converted to human gene symbols, whatever the organism studied; row order is not kept.

Column: nutrients-16-04331.nxml-Table_3-g-sEV
Genes (9): ABCG2, BTN1A1, CD36, CD9, FABP3, MFGE8, MUC1, SLC34A2, XDH

Column: nutrients-16-04331.nxml-Table_3-pg-sEV
Genes (9): ABCG2, BTN1A1, CD36, CSN2, FABP3, MFGE8, MUC1, SLC34A2, TSPAN1

Column: nutrients-16-04331.nxml-Table_3-p-sEV
Genes (10): BTN1A1, CD36, CD9, FABP3, LALBA, MFGE8, MUC1, MUC15, SLC34A2, XDH
